Paper: PMC2821938
Gene lists read by software from the paper's tables and supplementary files (Rummagene). Names were converted to human gene symbols, whatever the organism studied; row order is not kept.

Column: v1.xml-Table_2-Mediator
Genes (14): IL5, IL10, CXCL9, IL4, IL17A, IL15, IL7, IL6, CCL2, CXCL10, IL6R, CCL5, IL2, IL13
